Source: Rummagene, which extracts columns of genes from supplementary tables. Genes are given as human symbols even where the study used another organism, and not in the table's order.

Genes (9): ATP5PF, F10, F11, F2, F3, F5, F7, F8, F9
Column: v1.xml-Table_1-Sample_ID

Paper: PMC13705667
